Paper: PMC8604228
Source: Rummagene, which extracts columns of genes from supplementary tables. Genes are given as human symbols even where the study used another organism, and not in the table's order.

Column: CTS-14-2327-s002.docx-0-Gene
Caption: recommendation. Genes and corresponding drugs included in the medication assessment are presented in Table **S2**  Table S2  Click here for additional data file
Genes (15): ABCG2 G6PD CYP2B6 POLG DPYD ADRB1 SLCO1B1 SCN1A CYP3A5 CYP2C19 NAT2 CYP2C9 SLC6A4 UGT1A1 CYP2D6

Column: CTS-14-2327-s004.docx-0-Gene
Caption: A. Variants selected for evaluation and available on the GSA are listed in Table **S1**  Table S1  Click here for additional data file
Genes (18): TPMT SLC6A4 CYP2D6 VKORC1 SLCO1B1 UGT1A1 NUDT15 CYP2C9 CYP3A5 ADRB1 ABCG2 CYP2B6 CYP4F2 DPYD CYP2C19 POLG SCN1A G6PD

Column: CTS-14-2327-s005.docx-0-Gene_s
Caption: CYP2C19, G6PD, and CYP2C9 overall, by race, and by gender (Figure 3 and Table **S5**)  Table S5  Click here for additional data file
Genes (14): CYP2C9 POLG CYP2B6 NAT2 CYP2C19 SLCO1B1 UGT1A1 SCN1A ABCG2 CYP2D6 SLC6A4 ADRB1 CYP3A5 G6PD
